Source: Rummagene, which extracts columns of genes from supplementary tables. Genes are given as human symbols even where the study used another organism, and not in the table's order.

Genes (17): EGFR, MDM4, APC, NF1, PTPN11, CDKN2A, BAP1, PDGFRA, TSC1, MYCN, MSH2, BRCA1, CTNNB1, KDR, TP53, PIK3R1, PTEN
Column: oncotarget-09-2603.nxml--Gene
Caption: C:G>T:A transitions in an NpCpT or NpCpC context in known cancer driver genes (Table **6**)  Targeted DNA sequencing of additional MGMT-methylated and unmethylated GBMsGBM4 P22CDKN2AMDM4MYCNPDGFRAMSH2CTNNB1BAP1KDRPIK3R1APCEGFRTSC1PTENPTPN11TP53NF1BRCA1

Paper: PMC5788663
